Paper: PMC10245803
Source: Rummagene, which extracts columns of genes from supplementary tables. Genes are given as human symbols even where the study used another organism, and not in the table's order.

Column: CCHTS-26-1689.pdf-5-Target; CCHTS-26-1689.nxml--Unnamed_0
Caption: **3**  Diseases obtained from TTD based on the targets via PPI network analysisDUSP1MAP2K1PTGESHMOX1PLA2G4ACDC25BCASP3MKNK1CHRM1
Genes (9): MAPKAPK2, FDPS, PTGS2, CXCL8, STAT3, IL1B, TP53, TNF, ALOX5

Column: CCHTS-26-1689.pdf-5-Target_1; CCHTS-26-1689.nxml--Unnamed_3
Caption: **3**  Diseases obtained from TTD based on the targets via PPI network analysisDUSP1MAP2K1PTGESHMOX1PLA2G4ACDC25BCASP3MKNK1CHRM1
Genes (9): CASP3, MKNK1, CHRM1, DUSP1, PTGES, CDC25B, HMOX1, PLA2G4A, MAP2K1

Column: CCHTS-26-1689_SD1.docx-0-Targets
Caption: Supplementary material is available on the publisher’s website along with the published article
Genes (644): NOD1, IGF1R, HTR1E, CAPN2, CHRM3, FDFT1, DAGLB, MAPK11, BRS3, SLC18A3, ESR2, SREBF2, KAT5, ABCG2, C1R, GPR119, PPARD, MGLL, DPP7, SLC6A2, CA1, MTOR, PSMB5, HMOX1, PER2, ALB, PDE7A, ACP1, LTB4R, AGTR1, SLC2A3, HTT, MTAP, ALOX15, DBF4, KMT5A, NOS3, HTR6, BCO2, VCP, NFKB1, MTRR, ADORA3, SQLE, PDE4A, MPI, IDH1, KCNA5, FAP, NR1I3, MAOA, POLK, FABP5, DDC, FABP3, HRH1, OXER1, ROCK2, APEX1, ADRA2B, PNP, PDE5A, TRPV1, CNR2, GLO1, HTR2A, F2R, PTGER3, PPP1CC, MMP3, S1PR5, CHRM2, MDH2, TYK2, NCOA2, BAX, HMGCR, GRM5, CREBBP, LIMK2, GGPS1, ERBB2, TAS1R1, RAPGEF4, CA4, GSTM1, GLI1, POLB, PIK3CA, FABP2, GNAI3, ADRA1B, MAP2K1, IL6, CASR, GLS2, CA7, TAC3, LRRK2, QRSL1, SRD5A1, THRB, FABP1, SCARB1, CACNA2D1, MMP13, TP53, RPE65, PRKCI, HRH4, LPAR4, TGFBR1, ACVRL1, CTSH, CDKN1A, LYPLA1, PTGFR, ADORA2B, ABHD12, ADRB3, CACNA1B, GABBR1, FLT3, CHUK, PLA2G4C, IVL, HSD11B1, ENPP2, P2RX7, UGT2B7, CHRNA3, CA3, GNAO1, SLC25A20, CDK2, PPARG, ICMT, GSTA1, CTSS, RASGRF2, ADORA2A, MAOB, TACR2, CES1, CDK5, ECE1, CNR1, P2RY12, ADRA2C, MCL1, CYP27A1, CRHR1, TOP2A, C5AR1, MMP7, PIM3, IARS1, PRKCB, PDE1C, LPL, CYP3A4, SYK, LPAR6, TSPO, MTNR1B, S1PR4, SCN8A, PDE4D, SLC6A3, ADORA1, ADH1C, MAN1B1, P2RY10, SLC22A1, MAPK3, SLC8B1, NR1H3, HCRTR1, EGFR, ADH1B, PTPN11, PREP, GABRA6, RELA, RXRG, PTPN6, PDE2A, PPM1B, GLUL, SRC, PLA2G5, DCK, ALDH2, CA12, GABRA5, AURKB, PTGS2, PTPN2, MAP3K8, UTS2R, ABL1, CA9, DEFB4A, FLT4, HTR1A, CTSB, HSD17B1, NR5A1, NAAA, CDK4, LIPE, BACE1, HRH3, TNNT2, HIRA, AOC3, TLR4, SELE, MPO, PLA2G10, AVPR2, PTGES, LYPLA2, PLA2G4A, PGR, PRKCD, AR, OXTR, CTSL, GPR88, SERTAD3, SLC6A9, ADRB1, QRFPR, HTR1B, PDGFRB, NPY5R, RHO, CCND2, TYMS, CDK8, PDE3A, NR5A2, ABHD6, PHF8, GCK, CHIA, DRD1, ACHE, LAP3, BRD2, CDC7, SLC2A1, SPHK2, GABRB1, RASGRP1, HDAC1, BRD3, GNAI1, APP, ALDH3A1, RB1, VEGFA, ALOX5, LPAR3, HTR1F, NPC1L1, AURKA, CDK1, SCN5A, NR1H2, BCHE, EEF2K, QPCT, CYP2B6, GSK3A, RARA, MAPK10, MTNR1A, POLA1, PSEN2, SLC22A6, PRKACA, LCK, CYP2C19, SIRT1, F10, HAO1, CCR8, POLH, PRTN3, PGGT1B, PLA2G2A, TOP1, CHRNA2, TNKS, PLCG2, ACER2, PLA2G2C, GRM1, PAFAH1B2, MCHR1, CPT1A, TTPA, ANPEP, NCSTN, PSENEN, CHRNA7, CACNA1I, CHRNB4, GSK3B, GJA1, PLA2G2D, RORC, TERT, PPM1A, SLC35E2B, CDC25B, POLL, IL6ST, CHEK1, PTPRF, CCNT1, SLC1A1, MSR1, SIGMAR1, PDCD4, LNPEP, CYP2C9, CDC25C, RPS6KB1, ADRA2A, CCKBR, FAAH, PPARA, CTSG, SMO, PRSS1, PDE4C, NR1H4, EPHX1, TNF, KIF11, KDM2A, DAGLA, PLAU, ABCC9, CYP19A1, NPY1R, S1PR2, MMP9, HTR1D, SLC2A2, KIT, TNK2, CDC25A, RARG, SHBG, F2, PAM, JAK1, BIRC2, MMP8, TRPA1, CTRB1, RXRA, SLC22A8, GRK2, ADRB2, TACR1, CCNB2, PLG, LIMK1, IKBKB, TBXA2R, KCNK9, MAPK9, LCT, CTSK, PRKCQ, KCNK2, TNKS2, FAAH2, TRPM8, ALOX5AP, UGCG, LPAR2, RXRB, CA2, ILK, ELANE, FFAR1, CHEK2, CTSV, LPAR1, VDR, PDE6D, FABP4, YES1, PIK3R1, PRKCA, ADRA1D, PDE4B, CXCR3, TMIGD3, MAPK1, IDO1, UBLCP1, CYP24A1, S1PR1, GSR, SLC10A2, HSD17B3, KCNJ1, GPR34, SMPD2, TTL, POR, MPEG1, ATP12A, GSTK1, EHMT2, CASP3, NMBR, ALOX12, PMM2, GABRB3, HIPK1, ICAM1, PTPN1, CYP1A2, CCR2, NFKBIA, GNRHR, PABPC1, AKR1C3, HSP90AA1, AKT1, DPP4, SRD5A2, CERT1, TUBB1, BRPF1, CHRM1, OPRL1, PRKCE, DRD2, ADRA1A, RNPEP, PSEN1, SI, PGA5, CES2, CCND1, PIM1, RBP4, PAOX, HDAC6, NTRK1, FNTB, CA14, CYP2A6, LPAR5, PLA2G7, TAAR1, ROCK1, CCR1, SPHK1, PDE10A, PPP5C, HLA-DRB1, GLI2, IL10, NOS1, KDR, KCNH2, HSD17B2, MDM2, MMP1, SIRT2, FASN, DRD4, MMP2, GBA2, DNPEP, ERAP2, FLT1, OPRD1, GRM2, KDM5C, ESR1, ACACB, ERAP1, CD38, PTGS1, PYGL, NAMPT, HTR7, EPAS1, HCRTR2, APH1B, SIRT3, RORB, PTAFR, CYP51A1, NPY2R, RUNX1T1, CFTR, PLA2G1B, AKR1B10, CTSD, MAPK14, S1PR3, GABRG2, PARP1, FNTA, KDM5A, DUSP3, IMPDH2, PRMT8, HSD11B2, GABRA3, HIF1A, PNMT, RHOA, BDKRB1, MAN2A1, CD81, CSF1R, KLHL27, HPRT1, PRMT6, NMT1, DNM1, RAMP1, FADS1, FYN, MAPK8, ASAH1, PRCP, CYP11B1, PTPRC, EPHB4, PRMT1, JAK3, BRD4, POLM, HLCS, OPRM1, CCR9, SCD, PTPN13, APH1A, FFAR4, KLK3, SLC35E3, TGM2, GRIN2B, BDKRB2, DCN, GABRB2, GABRA1, PFKFB3, TBXAS1, ABHD16A, SERPINA6, OPRK1, SLCO2A1, NOS2, GBA1, RARB, NR3C2, JAK2, SCN9A, KAT2B, PLA2G4B, SHH, SELP, AVPR1A, CCNB1, ADH1A, GABRA2, METAP2, THRA, STS, SLC6A4, TAOK3, GPR18, G6PD, CHRM4, LTA4H, PIK3CD, NR3C1, BRAF, GPBAR1, HTR2C, PDE9A, PRKCG, EPHX2, EHMT1, CYP11B2, PRKDC, DHCR7, TEP1, PRKCH, TLR2, MOGAT2, BAK1, GCGR, FUT7, ALDH1A1, CYP17A1, PDE11A, ERBB4, TRPV3, ADH7, RORA, CHRM5, MMP12, MET, CHRNB2, LSS, SOAT2, ATF1, FKBP1A, GRIA2, HTR4, BCL2, TKT, SLC35E4, NQO2, TNNI3, HSD3B1, SLC35E1, FDPS, NUDT1, KCNK3, PARP2, KCNA3, GPR174, SCN3A, GLRA1, SLC9A1, NCOA1
